Source: Rummagene, which extracts columns of genes from supplementary tables. Genes are given as human symbols even where the study used another organism, and not in the table's order.

Genes (627): UHRF2 RNF152 DPYSL3 GPR88 FADS3 TBKBP1 HOMER2 KCNJ16 AMOTL1 LPCAT3 ITGB3BP ADCYAP1R1 ADAM10 FBXO42 RGMB ABCB1 ZNF345 RUFY2 PRLHR DCAF5 TUNAR SLC22A4 ZNF568 OXNAD1 PDP1 METTL4 OTUD4 TCERG1L EML4 RAB11FIP2 TRAF4 MARCHF3 RHOF TRMT1L MCTP2 MSH2 ZNF43 WASHC2C FADS2 SV2B POFUT2 GAN SDR16C5 UBAC2 PLCB2 NT5C2 FBXO22 TAFA2 IL17RA EPB41L5 HAP1 CLEC2L FERRY3 RTTN CRTC2 CEP95 SGK3 FPGS TAC1 POLR1G WWP1 HNRNPUL2 CDC14A KCNA4 MYBPC1 PDE10A CYBRD1 LEMD2 CNTROB PRKRIP1 HPCA PEF1 RAD51AP2 RAB34 SMIM10L2B DESI1 ZNF773 FRMPD3 TBC1D30 SRSF4 KCNT2 MBNL1 FBXO36 ZMYM5 FRMD3 TTC19 TTC17 HSCB SDAD1 ANKRD35 ACTR2 SLC25A44 SLC6A11 LNPEP TEX15 MAP1LC3B2 TSPAN13 FBN2 TAFA1 GMPR BEND4 PLXDC1 TTC38 DGKB KCND2 CCNF CAMKK2 GEMIN4 EPB41L2 COA6 NRN1 VPS37B PLGRKT CIB2 MED29 SMIM17 SYT2 TMEM151B SOWAHB SLC9D1 SREBF1 RGN ZNF606 GRIN3A TNC WDR6 TMEM119 ZNF853 TMEM150C ADGRA3 PCP4 SLC24A2 ARSB HSPBAP1 CDKL3 USH2A MACF1 DHRS13 NALF1 GABRG3 DHCR24 GASK1A DDX59 TRMT2B FAM89A CNGB1 TTC23 MTMR1 TRAPPC8 ZNF727 FNBP1L NOMO1 CINP GABRA4 MPP2 TGFB2 SUGT1 METTL2B KCNK1 RNF169 CCT6B CTTNBP2 ZNF589 INTS12 PRKG1 MAPKAPK3 LPL TUT4 PRKCB NETO2 GNAS SYT17 UGGT1 WDR45B PER2 TNNT1 IGDCC4 FKBP1B AKR1E2 PLAG1 APLF GKAP1 PCDHGC4 MCM3 GPR107 UBR2 GPRIN1 MKX SNAP29 NKTR CPSF4 BOC SS18L1 EIF2B4 GCH1 TCEAL6 FAR2 SMIM29 RNASEH2B MTAP IPO11 SFMBT2 GABRG1 FBXO34 PIRT VASH2 PDK3 ASNS EXOSC2 SOX1 STX18 HSDL2 IGLON5 PPM1L ICE1 SST CKAP4 G6PC3 AFF2 PPP3CC BLZF1 PTPN14 PMM1 VANGL2 FIG4 MINAR1 CAT CHST8 FAT1 ZNF595 POGLUT3 DCPH1 JMJD4 PPP2R2A CTH ST8SIA1 ZSCAN25 ZMAT4 ZNF687 MED17 TAF4B AKAP10 CHD2 TTF2 PCSK5 RABGEF1 N4BP2 CARS1 PHF13 SETD2 MTX3 TPRG1L PGM1 FLI1 GNPTAB PPP2R2B DENND2B IDH2 C4orf54 CNTN4 DHX35 STRADB UBE2Z GCNT4 DCLRE1B ABCA1 PRKCD MMP24 ISY1 CDPF1 CBLB MSTO1 KAT8 PIP5K1A TSTD2 RPRM TMEM54 PDE8B CFTR RBM4 FMO2 RCSD1 PPP3CA ACBD7 AFDN UBE2W ZBTB7C HS3ST5 COG2 GREB1L HMGN5 NELL1 SGPP2 ZNF215 RERG APRT ITM2C DOCK4 NAGA METTL8 USP27X STRIP2 TMOD3 PGCKA1 MYO16 SLC35G2 NXT2 IFITM1 TRAF3 RAB31 MYOM2 GABRQ GIMAP8 PRLR GTPBP1 MAPK8IP1 EYA1 RPF2 TRIO SLC9A7 PXYLP1 SERGEF ZNF446 FHL1 RIF1 SEMA5B IPCEF1 ADAMTS3 VRK1 GCNT1 STRN DNAJB4 GALE RBBP6 ADCY8 AHCYL1 PRUNE1 CUL4B SRGAP2 AEBP1 OAF PARM1 SYNC SCMH1 SYNDIG1L MINDY2 OSBPL8 ARL4D GALNT2 ATP2B4 DPYD ALG11 ZNF662 PTPRA TEAD1 KCTD16 KCNAB1 TUBB4B RBP1 SBNO1 NEMP1 PPP1R14B ZBTB8B PNRC1 TMEM50A FYRD1 UIMC1 IRGQ GTF2E1 TRAF5 MPPED1 SLC6A7 RIMKLA RIMS1 ASIC4 HABP4 PDE4D TENM1 PPP3R1 WRN SLC29A4 SNX11 CRACD KHDC4 NUDCD3 DNAH14 PTK7 AGPAT2 GPR180 GPR85 COL22A1 ELK3 SLC35F6 ATG10 SLC25A48 EIF2B2 AKAP8 RGL3 UGP2 CTNND1 TFAP2E LEO1 FLVCR1 ATP6V1H SMO ATXN3 CHD5 RAD50 SCN4B ARL4C PCDHB10 PLA2G7 ASXL1 GUCY1A2 TLE2 C1orf115 CADPS RSPO3 C1orf50 ST6GAL1 SLC16A10 FAM168B GPR68 RIC8B LIMK1 KLC1 TAL1 PAICS CDH6 MTHFD1 SV2C GPR52 PDIA5 PARD3B ZNF106 MRC1 SNX7 RGS7BP DHTKD1 ANKRD29 SPATA31H1 STK4 ITPR1 NUDT5 SEMA3A ACVR1C TAC3 LRRN1 TERF1 EGLN2 PDE1B ZBED1 STIL CHD3 RPS6KL1 SULF2 PNLDC1 GRIK2 KCTD17 RACGAP1 PACSIN2 LRP1B NSRP1 HSPH1 GIMAP4 LSM12 DDO PARP8 B3GNT7 PSMD9 TAF5 CYP7B1 VPS54 MASP1 NTSR2 ADCY2 WNT2B VPS53 MLLT3 SH2B3 EPHA4 ZNF37A NRP2 HAGH LMO3 STX2 CX3CR1 CHCHD5 GALNT10 NCEH1 UBR5 NAXD KCNK9 MYO15A RNPEP ZIC4 FKBP1A TRO UBQLN4 CCDC136 UNC5C DYRK3 RGS4 INTS10 ACKR3 GPRIN3 PLPBP HPCAL1 ONECUT2 FAM219A TSPO DACH1 CASP10 ICMT GDPD2 LARGE1 SPRYD4 PPP1R1A PXDNL REPS1 DIO2 ANK1 NPNT ELAVL4 GK5 RAC3 GPBP1L1 SERPINE2 ARHGAP25 MTMR3 DGKI LRRC41 LRRTM2 MEGF11 CNR1 PNMA6F NEURL1B LRP8 PAQR7 GFRA2 SORBS3 NDRG4 NTPCR EML1 ARHGAP18 TMEM132A ANO3 GNAZ PPP1R1B KNSTRN RAB22A BIN2 GOLGA7B LEPR WDR83 GRIK3 EIF4E1B TIMM21 PMS2 TMEM266 TXNDC17 ANAPC10 RHBDL1 ATP2B1 ZBTB39 PTPRU TOX2 SULF1 KCNA1 PTGFRN KCNV1 TMEM255A SCPEP1 KCNJ6 BTG1 MT1E AHI1 CES2 NT5DC1 PXDN VAV2 LUZP2 MAL2 TRNAU1AP BTN2A2 TMEM200B CHAF1B CD226 DEMA1 TRMT9B PSTK LDLRAD4 CDKL5 BMP6 SOX11 GALK1 BORA CARNMT1 INSIG2 ROCK2 FGD2 A2M CA12 CAMK4 CACNB4 PRKAR2A LRRFIP1 GPR12 HACD4 GRIP2 PRADC1 ADAM19 SAAL1 CARD19 BRAP UPF2 CDK9 USP8 BMPER AARS1 BAIAP3 SLMAP RBFOX1 SHISA6 BRIP1 MCTP1 DHCR7
Column: 41398_2022_1894_MOESM2_ESM.xlsx-TableS3-genes; 41398_2022_1894_MOESM2_ESM.xlsx-TableS6-genes
Caption: (n = 20) for sex and as closely as possible for age [32] (Tables **S1**)  Supplemental Material

Genes (265): UNC5D TACC1 ESR2 SHQ1 STX3 PLEKHH3 C1orf56 NBPF10 CEP44 MTHFD1L MTMR8 CX3CR1 TFR2 SNRNP27 SIPA1 UBE2Q1 GIMAP6 FCHO2 RAB39A UCK2 ABCB1 AHI1 PIP5K1B SELPLG VCF2 MASTL SEC31B ZSCAN30 PPP1R14A FRMPD1 GRHPR WDCP CENPL AK1 CINP EIF3CL PIAS2 GOLGA8A IPO5 TRMT9B SAAL1 ZNG1E C11orf24 ZNF75A ZNF738 ACSS2 C8orf48 ERMP1 FZD8 CC2D1B ZNF345 FAM135A CA7 HSD17B14 PLPP1 ANKRD40 MYLK3 CCDC71L VPS33A USP15 NAT14 ARHGAP21 CYB5A PTRHD1 SPRY1 ZNF26 PCED1A ENPP1 IQCC GJD2 CROCC CADM1 CDK6 BCL6B BMP8A LYAR ANKRD12 JPT2 TBC1D20 WDR76 VPS26C BMP2 FADS6 CFAP58 GALNT3 TBC1D4 AIFM3 DNAJC16 CNDP1 KCNJ11 PPP2R5B INTS4 MAP3K21 NPAS1 THTPA INPP5A HAUS5 CD4 SLC30A6 STPG1 LMAN2 TRADD MID1IP1 GPR88 SPA17 RHOJ THUMPD2 ZNF649 KAT8 RANBP17 ZNF773 PHF13 ZFYVE19 VAT1L PGBD1 PER2 MRS2 USP46 SLC22A10 PTK7 TTI1 EBF4 RAPGEF2 PCDH18 LRP12 PATZ1 NIM1K CYBRD1 ZIM2 ZNF578 SRSF11 ADSS1 URB2 ERMAP ME2 CLMP LRRFIP1 RAB23 CDPF1 ITGAX SERAC1 ANKRD29 ARSB ACOT4 YTHDC2 RWDD2A PLCG2 ZNF124 FAM221A METTL18 POLR3H ZNF7 AFDN MYO1B TMTC2 MUL1 PXDN RHBDD1 TMCC2 ARHGAP10 APEX2 ZNF354B NTPCR ERLIN1 C16orf86 KLHL27 CFAP61 NWD1 CARS1 SNAP29 ATP6V0E2 RBM4 PRKG1 ZNF595 BIN2 SHLD3 VSTM2B TREM2 CIP2A RASGRP2 LETM2 TUBB3 ADGRF5 LRRC43 TLK2 PYCR2 RECQL4 ALG14 SPR PTPDC1 MED13 TAL1 ADAMTS14 RBL1 P3H4 CERS4 MYEF2 ALG6 ADPRH SCN2B STK4 PCDHB10 CAST PPP2CB FAH TMTC1 COL20A1 FLI1 SPACA6 TECR XRRA1 FMR1 DNAJC4 NEK10 HACD2 PLA2G12A CENPP GPR34 HELLS TRIM3 RFX3 CFAP221 RNF32 MANBAL ARHGEF9 SNRPA1 BMP2K HMG20A MPEG1 THEM4 CAMKMT SLC27A1 A2M POLR1G MMAB FCHO1 RHOF FAAH PTPRH SLC22A3 CCDC28B FBXO22 LPCAT3 SLC25A39 TM4SF18 EGF DOC2A NRBP2 TPP2 TMUB1 OAF RABEP2 TMEM119 HFE KLHDC10 SGSM2 METTL13 PRKG2 NTRK3 ACTL6A LOC102724594 MORN1 MYO1C CFAP161 SMARCD3
Column: 41398_2022_1894_MOESM2_ESM.xlsx-TableS4-genes
Caption: (n = 20) for sex and as closely as possible for age [32] (Tables **S1**)  Supplemental Material

Genes (268): ROCK1 SLC45A3 ZNF616 PCDHB3 RUFY2 GFPT2 PSMF1 PKP4 P4HA1 CEP85L DYM MAP4K4 TAOK3 CASP7 CNOT6L TXLNB PRKD1 AP2B1 DMTF1 CNDP2 ZNF394 ZNF518A SEPTIN7 CYP20A1 LGR5 ACTL6A PATE2 RIOK3 ZSCAN21 PDE1C IGSF1 ABTB2 CA2 LYAR ISOC2 PPFIBP2 SLC50A1 SFSWAP ZNF397 IL17RB LRRC2 DTX3 CCDC71 ELF1 PPP1R14B ATP9A ZNF565 TCEANC ARIH2 ATP10B SLC27A5 THOC1 LAYN CPNE3 DSE CCDC110 CPM BLOC1S1 GTF2IRD2B PPM1D TRIM41 CHD9 ZBTB8A SPDL1 ADGRG6 ZNF280C MAT2A MAGT1 RCCD1 PRXL2C ZSCAN23 CEP290 FBXW2 GUCA1B CLK1 SAT1 ASB8 SEPTIN10 METAP1D NEMP1 COA4 ZBTB26 GSTM3 PCCB FAM114A1 LDLRAP1 PXK CAMSAP1 PDIA6 ID4 POFUT3 BIRC6 MYCT1 DIPK1B PTK2 MYBL1 DOK1 FCHO1 CCNQ DOHH TARBP2 SEPHS2 COL9A2 SHROOM4 ZNF488 POC1A ZNF343 MAP4K5 POLR2D POLR2F TUBGCP3 EOGT TWF2 BID CDC14B MECOM COL9A3 BCAS1 PLD6 DIP2B IL33 TGFBR3 SNX5 PTPN20 CA8 THAP9 VPS26B C9orf85 OTULIN TMCC3 PNPLA4 KIF5B BMAL1 WDR20 FSD1L MATR3 KLRD1 CCDC68 ACVR1B NPTX1 EXOSC6 ITSN1 NDRG4 MGA CLPP ATG13 FAAH LRRC4 CYFIP2 TRA2A ZNF234 STK39 RTKN TSTD2 ZDHHC9 MAN2A1 CTNNA3 INTS13 CRELD1 SDHA BTN3A3 RBM45 WASHC1 SMC4 NUMB MYOT LARGE1 RARS2 PUDP TLCD5 DTX4 TUT7 CTBS ALS2CL ATG9A PLCG2 ATG4A SUZ12 NBEA FGGY KCTD7 MLH3 GOLGA4 CHD1 ZRSR2 CYTH1 ZNF519 ST3GAL4 ZNF473 WDR83 MAP7 TOR1AIP1 NEDD4 C18orf32 POC1B ASMTL AQP11 ZNF665 SLTM PET117 TNNT1 NPRL2 VPS54 DNAJC5 USP54 NASP MOB1B CHD8 CCDC88A CINP MMACHC MTMR9 FNDC5 CGN MYH10 USE1 KNTC1 PLA2G4C AZGP1 MTNAP1 SLC25A30 OGN KIAA1549L AP3B1 DNAJC11 BAZ1A DDX31 PAIP2B SHQ1 HSD17B10 EXOSC1 CDH1 SLC25A28 SHLD1 CTU2 TPGS1 LRRCC1 LIMCH1 ZNF624 IP6K3 ARMH4 FAXDC2 ZEB1 PRKDC TXLNG DCTN5 WDR86 RHBDL2 FBXL12 ARID4B EMP3 ATG7 ENOSF1 ARHGEF37 ZNF775 PRRG1 TMEM268 BTBD19 SAC3D1 ITGAV KCNH1 ATF7IP2 DMAC2 FRYL DSP KIF13B SLF2 GALK1
Column: 41398_2022_1894_MOESM2_ESM.xlsx-TableS5-genes
Caption: (n = 20) for sex and as closely as possible for age [32] (Tables **S1**)  Supplemental Material

Genes (472): LRBA CNKSR2 CCNE1 SGCE CDH18 MICALL1 METTL16 RYR1 SUGCT FAM53C NAB1 KCNJ10 KCNH4 ACTA2 RPL28 ZNF561 SHLD1 PNLDC1 PKN2 PLPP4 RCHY1 SLC36A4 PPP3CB TENM3 PHF21A ZNF782 PEX1 VASP RIOK3 STK33 CD36 DNPEP CTPS2 TTL ERAL1 BBS1 HDDC2 CHD9 INPP4A YPEL4 TRPC5 KCNV1 HNRNPM CCDC110 IQCK SLC45A4 SNORC CARMIL2 CRHR2 YPEL5 CMBL FAM13B NFIL3 GPR19 AZGP1 RNMT ZNF250 LRRC32 CCDC74B UBE3D ZBTB46 SNX33 CLSPN MNAT1 ZNF366 MEIS1 HTR2A KBTBD8 ZNF529 ZNF227 PRKAA2 CEP135 FLRT3 LIPT1 GABRA3 INTS9 MAFG MYD88 NUDT4 PDE6B ZNF347 PIM2 PGPEP1 ANO6 HECW2 TPR ABHD15 SMIM3 ZNF710 RTN1 ASIC3 NID2 EML6 C10orf105 TXNIP OPN3 ZNF776 AP2B1 CCSER2 ADAM22 PLPPR5 COA7 MYO16 DEGS2 PTPRD TBC1D16 MFSD2A DMTF1 SPATA6L DBF4B MRPL40 SCN2A EML4 ZNF84 PER3 OR2AG2 SLC12A4 TENM1 SYT12 CCDC6 IL13RA2 SLC1A1 SNRNP25 ACBD6 DUSP28 LIMK2 INO80E ZNF440 USP37 CFAP298 SRRT EDN3 GOLGA4 PPM1E LNX2 KIAA0930 CADM2 EIF2D APOL3 B2M ARHGEF28 KLHL18 CHST11 AURKA SGSM1 ADGRB3 TRPV3 AFAP1L1 ST7L MED20 MTPN KCNQ3 C2orf69 RTL8B CYTH3 CHEK1 ZNF207 TRIP4 COMT GRM5 GRK5 NAA35 KAT14 PCDHGA3 SMAP1 PABPN1 DYNC1H1 FGFR3 URB1 HINT3 CLK1 SLC25A41 NRIP2 ZNF417 VIRMA SPIRE2 CSGALNACT1 SMC1A SRSF5 BMAL1 SLC5A6 ADGRL4 NUP35 ARPP19 RTN4IP1 BPHL TMEM132B HELQ STK32A TOR3A KCNH5 CNTN5 SHPRH SNX18 ST8SIA6 TMBIM4 POC1A ADRA1B ZNF141 EPHA5 ITPRID2 PPP3CA MEF2C C1orf115 SERPING1 ANKRD26 TANC1 GSDMB BANP RNASET2 UBXN2B ZFAND3 RUNX2 MAN2B1 SAMD14 ZNF121 CRY2 ACP6 SEPHS2 FRMPD4 DGAT2 POLK ALG2 SYNJ2 JOSD1 LPXN ACSM5 PGM2L1 ACOT11 KRR1 TAF1D NOPCHAP1 POLR2D EFHC1 KLHL29 LUC7L3 CDKL5 MOGS FGF17 TIGD4 NFATC3 MCHR2 GLDC RGS12 CD81 PABPC1L FAT3 KLHL42 ZNF286A PCP4 RASGEF1B PTPRE PDE9A SLC35G1 RAVER1 PLAT PLEKHA7 COG2 ZIC2 KPNA1 CCDC191 BTF3L4 CDC42SE1 KCNJ3 ISLR2 EGR4 DDO RBM38 TXLNG STXBP5 CGNL1 VPS9D1 GPR6 GNL3L PCDHGA8 UBE2G1 MCC CDH22 CDON PTGER3 MACO1 DNAJC17 DCTN5 NRCAM PPM1L FNIP2 CLPX KCNH7 MROH7 NECTIN2 ECPAS CCS ACER2 SCAF11 GALNT13 ORC2 ZFAND5 CHTOP ADGRG6 MCPH1 NIBAN1 ZNF19 CORO2A HLF NATD1 TRIM28 C17orf58 CADPS2 HCFC2 DOCK1 ZNF570 MEMO1 METTL3 SORCS2 PGBD4 S100B SHC3 FLT1 B3GNT7 FLNB ATP9A POU3F3 ZFP28 JAZF1 CIART ASB8 SORD COL14A1 ZNF567 ATAD2B XRCC1 PPM1J AKR1C3 TFAP4 BEND7 PTPN20 SLC39A10 EPDR1 KPNA3 DNAAF1 RALBP1 SRPK2 GSAP TAFA2 PLAAT1 GFRA2 SLC10A3 AK2 ZC3H18 LRRC20 HYI MGA SYT10 AIFM1 POPDC3 MBLAC1 HDX PRPF38A ARID4B GADD45A CBARP SLC16A3 LIMD1 RAB3C NAA10 TPM4 XAF1 HEPACAM GRK4 CNRIP1 PLXDC2 TSC22D1 APBA2 RIMS4 DDIT4L DUSP11 EXOSC6 MRPS31 ABLIM2 SVOP TMSB10 PGAP4 TRIM68 SHARPIN CPSF4 KDM5C GABPB2 TOR1A ANK2 CDC6 FNTB SLC30A4 DBP FAM43A QSOX2 TNFAIP1 RBL1 RANBP9 NTN1 NR1D2 PIK3CD CDK11B HSBP1L1 ZNF655 CA8 PLA2G4A RBAK UBE2D2 CLK3 EXOSC2 PLN PRKD1 GPR143 PDZRN4 MED21 STRIP2 KDM6A C1QTNF3 CDC14B PC B3GNT4 TRAK2 XPO5 FAM167A SMPDL3A EWSR1 LLGL2 CYP2E1 PPP1R21 TRIP11 GCFC2 NACC2 PPAT ZFYVE21 SETD7 IFT81 FBXO25 XYLT2 XAB2 ZFP62 PCDHGB4 METTL25 MON1B PPFIBP1 TSEN54 TMEM63B NRSN1 RAB6B ZNF473 TRIM21 ALKBH4 HDAC1 PYGO2 CEP290 COLGALT1 CRISPLD1 ZNF543 STAU2 ZCCHC12 FES H1-2 TDRKH WSCD1 ZDHHC5 ZC3HAV1 RAB40B ZNF630 LNX1 TRAF3 ICAM1 RFTN1 ZNF34
Column: 41398_2022_1894_MOESM2_ESM.xlsx-TableS7-genes
Caption: (n = 20) for sex and as closely as possible for age [32] (Tables **S1**)  Supplemental Material

Genes (161): LRP12 HELLS FCHO2 ACOT4 ADPRH PLEKHH3 USP46 PLCG2 RAB39A LMAN2 HFE P3H4 FBXO22 CDPF1 THTPA ZNF738 UNC5D CDK6 IQCC RWDD2A RANBP17 SLC22A10 SPRY1 C11orf24 CIP2A MPEG1 C16orf86 CNDP1 OAF RABEP2 ARSB LOC102724594 MYLK3 CLMP PTK7 CENPL EBF4 COL20A1 STK4 RAPGEF2 RAB23 BCL6B NPAS1 CERS4 NTRK3 CYB5A TMEM119 MASTL ZSCAN30 NAT14 CX3CR1 POLR3H CINP PATZ1 VCF2 ADSS1 XRRA1 ERMP1 MED13 SMARCD3 RFX3 CC2D1B PTPDC1 PLPP1 ALG14 FLI1 SHLD3 FAH PRKG1 PGBD1 ITGAX GOLGA8A PCDHB10 ZNF773 LRRC43 KCNJ11 NTPCR AK1 DOC2A ADGRF5 MYO1B C1orf56 STPG1 MANBAL PPP2CB GRHPR INTS4 ATP6V0E2 RNF32 ZIM2 UBE2Q1 ZNF26 YTHDC2 CCDC28B TRADD SHQ1 TM4SF18 ADAMTS14 PCED1A LPCAT3 MAP3K21 ZNF124 PPP1R14A PTRHD1 UCK2 SPR ERLIN1 MYEF2 SELPLG PXDN ERMAP ENPP1 KLHL27 SCN2B PTPRH HSD17B14 THEM4 CFAP58 TBC1D20 TMTC1 SNAP29 NWD1 ACSS2 TAL1 FAM221A PLA2G12A RBM4 FAAH CFAP221 TMTC2 ZNF345 SLC25A39 SEC31B APEX2 BMP2 CYBRD1 JPT2 SNRNP27 C8orf48 RASGRP2 SIPA1 WDR76 ZNF7 TACC1 BMP8A MTMR8 PIP5K1B SNRPA1 DNAJC16 ZNG1E A2M ACTL6A TREM2 PPP2R5B SRSF11 ZNF595 TRIM3 ZNF75A GIMAP6 GPR34 AIFM3
Column: 41398_2022_1894_MOESM2_ESM.xlsx-TableS8-genes
Caption: (n = 20) for sex and as closely as possible for age [32] (Tables **S1**)  Supplemental Material

Genes (316): ATP10B ZNF518A FGGY DTX3 POLR2E CIART MTNAP1 TAOK3 C10orf90 PSMF1 NUDT22 SNX6 ZRSR2 CA2 USP54 SLC27A5 FRYL ZEB1 CPS1 KIF13B ARID4B RHBDL2 ARIH2 MTUS1 DYM PLD6 SMC4 PCDHB5 GTF2IRD2B EPHB6 ZNF770 TUT7 LRRCC1 ELOVL1 CNTNAP5 ACTL6A ZSCAN21 MAGT1 TRPM6 POLR2D CCP110 DTX4 CAPN3 PXK ZDHHC9 THAP9 RABGAP1 CHD1 CA8 SEPTIN10 PRRG1 RCCD1 FAM114A1 AZGP1 SNORC FCHO1 DDX31 TLK1 CYFIP2 TARBP2 MSANTD4 PET117 MMACHC KLHL22 MTMR11 AFMID CEP85L POFUT3 BTN3A3 CNTNAP4 EMP3 WDR5 CCDC71 PTK2 TCEANC SEPTIN4 GFPT2 S1PR5 ATF7IP2 HYKK RTKN BLOC1S1 PCF11 SHPRH CLMN UBXN2B UBE2G1 JAM2 ZFX ZSCAN23 SH3TC2 SENP7 HELB ICAM1 TMCC3 FBXW2 ZNF285 ZBTB8A RAB11FIP4 DENND5A EIF3F ELMOD3 ANKIB1 AIF1L ZNF665 DISC1 CAMSAP1 SLC45A3 NPRL2 CCDC88A UNC5B TJAP1 KLRD1 NEDD4 ZNF638 ABTB2 FAM13C WRAP73 IP6K3 PRSS53 GAB1 RNF114 PIP4K2A FAM53B CLK1 ST3GAL4 TRA2A DOK1 NUMB AP3B1 LAYN GMDS SNX5 PLA2G4C DYNC1LI2 POMGNT2 MYBL1 ARHGEF37 CTBS IL33 PIGV NR2C2 LAPTM4A POC1B GM2A UBXN11 SAT1 DOCK3 GUCA1B GABARAP PAIP2B PLCG2 ATRN CNOT6L BTBD19 DCTN5 PTPN20 DICER1 OGN PNPLA4 KCNS1 IL17RB GOLGA4 CYP20A1 ATG7 ASB8 TMEM63A PATE2 MAP4K4 KIAA1549L PCCB VPS35L CHD9 ZNF488 ZNF775 COL9A3 DSCC1 BAZ1A ZNF624 TPGS1 TOR1AIP1 KNTC1 RIC8A LDLRAP1 P4HA1 DNAJC11 ATG4A CEP290 DMTF1 ROCK1 CNDP2 ZBTB26 CASP7 CDC14B RASSF2 ADGRG6 UBAP2 GJC2 TWF2 INTS13 MLH3 SLF2 HNRNPU TJP2 FCHO2 AP2B1 FAXDC2 ELF1 SPAG9 ZNF473 APOL1 RIOK3 SEPTIN7 LIMCH1 TTC5 WDR20 CRELD1 SLF1 SLC44A1 CCND2 COA4 CCDC68 WDR86 ATG9A PRXL2C CDC42EP1 LGR5 STK39 PDE1C LRRC2 PRR18 SLC25A30 OTULIN INPP4A BORCS8 ARRDC2 ENOSF1 TCFL5 ZEB2 MTMR9 POLR2F MOB1B SEPHS2 RBM45 CEP162 DOHH ZNF519 ATG13 ZNF677 CGN CPM GSDME LRRC73 MYL12A ANKRD18B MOBP HSD17B10 PIR DSE MATR3 DOCK5 MECOM MYOT COL9A2 PPFIBP2 ZNF394 ZNF195 SH3GL3 ZBTB25 AP1G1 USE1 TGFBR3 FGF1 TCF12 DNAJC5 BMPR2 SLAIN1 PLEKHH1 SUZ12 BMAL1 MAN2A1 PDIA6 GPKOW PKP4 NUB1 POC1A MAP4K5 TXLNG DIP2B MAP7 PRKD1 FNDC5 SWT1 RNF135 CA14 C18orf32 SHLD1 LRRC4 KCNH8 ZNF343 PGBD5 SLC9C2 CTNNA3 TMEM268 CYTH1 TRIM41 LYAR BCAS1 SHROOM4 ALS2CL TPRN PLEKHO1 GPSM2 ACER2 FSD1L ASMTL
Column: 41398_2022_1894_MOESM2_ESM.xlsx-TableS9-genes
Caption: (n = 20) for sex and as closely as possible for age [32] (Tables **S1**)  Supplemental Material

Genes (649): OXNAD1 PIK3C3 LEO1 ARL4D INTS12 IDH2 COL28A1 TMEM255A TMEM132E TBKBP1 TUNAR CHAF1B MMP24 ZMAT4 KCNAB1 CALB1 TAC3 ITM2C HS3ST5 ANO3 MTX1 RHBDL1 TRAF3 LSM12 N4BP2 ZC3H14 PLCE1 CDK9 NALF1 EML4 VSX1 PCP4 GCNT4 TEAD1 ZNF615 FBN2 KHK HELLS PDE4D CTNND1 RERG INPP5A RNF169 SOX1 PTPN14 PARP8 ZNF446 DNAJB4 SERGEF DHCR7 MSI2 SMIM29 PBDC1 RASGRP2 FAR2 TAB3 SCMH1 PLCB2 SEMA3A CPSF4 RGN FRMPD3 FBXO36 GIMAP8 SLC16A7 SAAL1 HABP4 UBL3 KCNV1 CDC14A NAGA NT5C2 TRIO ACAA2 NAALADL2 SCN4B RACGAP1 WASHC2C HAGH PDIA2 MYOM2 PEF1 METTL8 ZNF853 TMEM54 MAP2K3 MAP1LC3B2 PDE8B RCSD1 SETDB1 MTAP DGKI EML1 IGFBP3 CWC22 PIAS3 MXRA7 IL17RC TGFB2 MTM1 RBFOX1 PRADC1 CDKL2 RAD51AP2 ALG11 ATP2B4 GDPD2 POLR1G SV2C AARS1 COX10 KIRREL1 GABRQ CNTROB GABRG3 KAT8 CRACD C4orf54 ANKRD54 SLC16A10 GPRIN1 AKR1E2 CYP7B1 BCL9 CEP95 ERF DENND2B SDAD1 MASP1 PPP3CC TIMM21 PDE1B MAL2 GREB1L ECPAS SUGT1 GPR88 CCNF CAMK2D DGKB HNRNPUL2 BAIAP3 BORA ARHGAP18 PREPL DNAJB12 SRPX YTHDF3 ABCB1 ABCA5 NTPCR IPO11 NCEH1 ADA ARK2N MSH2 SMO UBE2W CRTC2 GABRG1 WDR49 RGL3 ADCYAP1R1 SCPEP1 DGKG ITPR1 KHDC4 S100A16 CHRNA4 TSPAN13 ENAH GPR180 CCNY TENM1 AKR7A2 RAB34 ACKR3 TSPAN6 L3MBTL3 MRC1 MCTP2 DHRS13 FNBP1L KCNK9 SLC9A7 TNC MYO16 FHIP1A MT1E RASA2 INPPL1 ANAPC10 DIPK1A PTPRA ONECUT2 ADAM19 BCL2 FURIN SLC9D1 TOMM70 PLXDC1 STX18 HSDL2 ARHGAP25 UIMC1 AHCYL1 RAD50 TLE2 PNMA5 PMS2 KCNA1 AOAH TPRG1L CHD5 FKBP1B POFUT2 AGPAT2 FIG4 KCNA4 POLR3B SYNM FYRD1 DPAGT1 ZNF662 CA12 CCDC69 G6PC3 CPNE8 FZD8 PIGB NEURL1B EIF2B2 ZBTB41 HSPBAP1 ZNF629 ITGB3BP DHX35 MYO15A MTMR3 PCGF1 AFDN LRP8 NXT2 FAM120AOS KCNK1 WDR91 TOGARAM1 ZZEF1 SPATS2L WDR6 MCTP1 RIMS1 GRIK2 NAXD PNLDC1 LUZP2 TTF2 CCDC136 PRKCD SHISA6 GUCY1A2 SULF1 ESR2 CHST8 VPS36 EIF2B4 MED29 PDIA5 NPNT SORBS3 OAF VPS53 RNASEH2B RPF2 PCDHGB3 PLGRKT SLC25A48 TM4SF18 STX2 DDO UGGT1 VAV2 FADS3 TTC19 RAC3 MSS51 ZNF568 VASH2 ADCY8 PLAAT5 TRMT1L PRKCA ISY1 MEGF11 ADGRA3 CARNMT1 SST POGLUT3 HOMER2 UBE2D1 INSIG2 CNR1 PARM1 PPP1R7 SLC6A11 SLC35G2 LRRC41 PDLIM2 PCDH15 CADPS GRM3 ZNF106 GPR12 PLPBP FBXO22 COL22A1 PLIN1 REPS1 TAL1 EIF3H RPS6KL1 PTK7 TTC38 SAMD4A EYA1 AMOTL1 DEMA1 CAMK4 PPP2R2A GYG2 GOLGA7B RNF182 NTRK2 DVL3 PIP5K1A LPL EPB41L2 DYRK3 BIN3 BOC MTMR1 AKAP10 TRAPPC8 ELK3 UGP2 SLC35F6 TET3 MED13 TTLL4 ASXL1 PHF13 LRRFIP1 IGDCC4 PPP1R1A KCNT2 SLC29A4 ZIC4 CDKL3 PPOX PPP1R1B ZBED4 RHOF FRMD3 C2orf72 RPRM EIF4E1B TMEM132A RMND5A NELL1 MINDY2 UBAC2 RBM4 RGS7BP GPBP1L1 HPCA GPR83 RPP40 SDR16C5 GMPS PXDN SRSF4 INTS10 ADIRF MYSM1 TAFA1 BLZF1 VPS37B NTSR2 STRIP2 PGM1 CNGB1 WWP1 SEMA5B SETD2 RASL12 SLC41A1 FADS1 SCN2B TAF4B VRK1 STARD4 PRUNE1 PRLR GALNT16 LAMTOR2 ROCK2 STRN ZNF576 TIPIN ZNF99 DCPH1 LEMD2 FERRY3 FADS2 IFT20 ADCY2 CPED1 MED14 SMIM17 CTH ARL4C KPNB1 MMS22L SLC22A4 ADCYAP1 ZNF345 GSK3A CERT1 NUP188 TRMT2B TUBB4B TTC17 LDLRAD4 PPP3CA ZNF595 CARD19 RGS10 ATP2B1 PPP1R9A CDKL5 ACACA USP8 CX3CR1 EXOSC2 GMPR SMC5 RBM38 WNT2B TRNAU1AP MACF1 TP53I11 SLC24A2 GAN PCSK5 SFXN3 TTC23 ADAM10 SERPINE2 ZNF589 GRIN3A SNAP29 ALG14 STK4 FRS3 WRN NT5DC1 GNPTAB HPS1 TMEM50A BRAP KTI12 SBNO1 GRM7 AEBP1 DPYSL3 DACH1 TTC9B SNX11 GIMAP4 TAF5 PARD3B SYNC DCAF5 CD4 RIF1 PEA15 TSHZ1 GASK1A HDAC4 BTG1 ICE1 ARL2BP NKTR SPRYD4 UBR5 CIB2 APLF TDRD7 TAC1 SPATA31H1 FAM228B ANK1 GRIP2 KCNJ6 TFAP2E SRGAP2 ZSCAN25 FHL1 TSPO SPG7 DTD2 CYBRD1 PRKCB TIGAR RNPEP ANKRD35 GALNT10 HVCN1 DTNA MESP1 PRKG1 GORASP1 RBM15B GPRIN3 PPP2R2B IRGQ TOX2 ATXN3 CHD3 RGPD2 KCND2 SPAG1 RTTN COG2 ZBTB7C ZBTB8B ZNF513 CBLB CDH8 DCLRE1B NDUFA8 CTSZ PTGFRN NRP2 ABCA1 APRT KCTD8 A2M AKAP8 GEMIN4 FJX1 CNST ZNF773 RIMKLA SYT17 ST8SIA1 ATG10 ZNF626 PIRT FBXO42 NRDE2 JMY WEE1 PGCKA1 DLL3 CTTNBP2 SRRM4 SMUG1 DOCK4 VAT1L ACADVL ALG3 TRIQK PLAG1 EGLN2 TERF1 KCTD16 CDH6 NPM3 PER2 PAQR7 CHCHD5 CARS1 MKX MPPED1 SULF2 FBXO28 ACVR1C METTL2B RAB31 MAPKAPK3 GTPBP1 PDE10A LRP1B ACBD7 HMGN5 HAP1 RIC8B SOX11 FMO2 PNRC1 STRADB KNSTRN TBC1D30 FANCI MAST2 PDK3 USP27X EPB41L5 BBOX1 PPM1L HPCAL1 EZH2 B3GNT7 CUL4B IGFBP4 MAST1 CAP1 KCNE3 OSBPL8 HSPH1 PDP1 GPR107 WLS FXYD7 TCERG1L MLLT3 CKAP4 ZNF606 BIN2 PLA2G7 ZNF37A MED10 ELAVL4 RGMB RANBP3 CCDC39 KCTD17 CFTR GOLM1 GRID1 NPAS3 LPCAT3 IL17RA FLVCR1 DDAH1 GRIK3 FGF13 SH2B3
Column: 41398_2022_1894_MOESM2_ESM.xlsx-TableS10-genes
Caption: (n = 20) for sex and as closely as possible for age [32] (Tables **S1**)  Supplemental Material

Paper: PMC8960783
